Paper: PMC9986671 (part 20 of 57)
Source: Rummagene, which extracts columns of genes from supplementary tables. Genes are given as human symbols even where the study used another organism, and not in the table's order.

Column: 41598_2023_30892_MOESM3_ESM.xlsx-GSE5281-Unnamed_1316
Caption: infection (Fig. 1a and Supplementary 1). Pathway Analysis of upregulated genes showed AGE-RAGE and p5**3**  Supplementary Information 3
Genes (8): ATF7IP CD320 DDX19A DIDO1 DPY30 SSR1 U2SURP VPS26C

Column: 41598_2023_30892_MOESM3_ESM.xlsx-GSE5281-Unnamed_1317
Caption: infection (Fig. 1a and Supplementary 1). Pathway Analysis of upregulated genes showed AGE-RAGE and p5**3**  Supplementary Information 3
Genes (8): ADPGK CDK19 CLCN6 DDX19B FAHD1 HMBOX1 MAN1A2 ROBO3

Column: 41598_2023_30892_MOESM3_ESM.xlsx-GSE5281-Unnamed_1318
Caption: infection (Fig. 1a and Supplementary 1). Pathway Analysis of upregulated genes showed AGE-RAGE and p5**3**  Supplementary Information 3
Genes (7): BAG5 CCDC47 CITED1 JUND LUC7L2 PNKD RSPH1

Column: 41598_2023_30892_MOESM3_ESM.xlsx-GSE5281-Unnamed_1319
Caption: infection (Fig. 1a and Supplementary 1). Pathway Analysis of upregulated genes showed AGE-RAGE and p5**3**  Supplementary Information 3
Genes (7): AMD1 DCAKD NACC1 SLC44A1 TAF8 USP14 ZNF140

Column: 41598_2023_30892_MOESM3_ESM.xlsx-GSE5281-Unnamed_1320
Caption: infection (Fig. 1a and Supplementary 1). Pathway Analysis of upregulated genes showed AGE-RAGE and p5**3**  Supplementary Information 3
Genes (7): AP1G1 BAG1 GLA QRSL1 ST13 TAF7 USP16

Column: 41598_2023_30892_MOESM3_ESM.xlsx-GSE5281-Unnamed_1321
Caption: infection (Fig. 1a and Supplementary 1). Pathway Analysis of upregulated genes showed AGE-RAGE and p5**3**  Supplementary Information 3
Genes (8): ASB7 CRY2 GLS LIMD1 PNO1 POLDIP2 SNRNP70 TOR1A

Column: 41598_2023_30892_MOESM3_ESM.xlsx-GSE5281-Unnamed_1322
Caption: infection (Fig. 1a and Supplementary 1). Pathway Analysis of upregulated genes showed AGE-RAGE and p5**3**  Supplementary Information 3
Genes (7): AP1S2 ATP6V1B2 CBFA2T2 PRRC2C QRICH1 RFC5 USP11

Column: 41598_2023_30892_MOESM3_ESM.xlsx-GSE5281-Unnamed_1323
Caption: infection (Fig. 1a and Supplementary 1). Pathway Analysis of upregulated genes showed AGE-RAGE and p5**3**  Supplementary Information 3
Genes (7): ALDH5A1 BRAF CEP97 MAN1B1 NAA16 RFC3 WIZ

Column: 41598_2023_30892_MOESM3_ESM.xlsx-GSE5281-Unnamed_1324
Caption: infection (Fig. 1a and Supplementary 1). Pathway Analysis of upregulated genes showed AGE-RAGE and p5**3**  Supplementary Information 3
Genes (8): CDADC1 CDK5RAP3 HNRNPH3 LSM5 NAA15 PA2G4 RAP1GDS1 TOB2

Column: 41598_2023_30892_MOESM3_ESM.xlsx-GSE5281-Unnamed_1325
Caption: infection (Fig. 1a and Supplementary 1). Pathway Analysis of upregulated genes showed AGE-RAGE and p5**3**  Supplementary Information 3
Genes (7): AMN1 CDK5RAP2 LSM3 PLEKHG2 R3HDM1 RNF7 TOB1

Column: 41598_2023_30892_MOESM3_ESM.xlsx-GSE5281-Unnamed_1326
Caption: infection (Fig. 1a and Supplementary 1). Pathway Analysis of upregulated genes showed AGE-RAGE and p5**3**  Supplementary Information 3
Genes (8): CHERP DDX11 HMGCS1 IWS1 POLR1F PRORP RNF4 TAF4

Column: 41598_2023_30892_MOESM3_ESM.xlsx-GSE5281-Unnamed_1327
Caption: infection (Fig. 1a and Supplementary 1). Pathway Analysis of upregulated genes showed AGE-RAGE and p5**3**  Supplementary Information 3
Genes (8): AGPAT4 CCDC174 CDK9 DDX10 GPN3 METTL5 RFC1 U2AF1L4

Column: 41598_2023_30892_MOESM3_ESM.xlsx-GSE5281-Unnamed_1328
Caption: infection (Fig. 1a and Supplementary 1). Pathway Analysis of upregulated genes showed AGE-RAGE and p5**3**  Supplementary Information 3
Genes (8): ATP6V0E2 FIBP GTPBP1 HAUS5 MOB1A TAF3 TFPT TMEM203

Column: 41598_2023_30892_MOESM3_ESM.xlsx-GSE5281-Unnamed_1329
Caption: infection (Fig. 1a and Supplementary 1). Pathway Analysis of upregulated genes showed AGE-RAGE and p5**3**  Supplementary Information 3
Genes (8): GTPBP4 HAUS2 METTL8 PDE6D RAN RCAN1 TRA2B TRIP6

Column: 41598_2023_30892_MOESM3_ESM.xlsx-GSE5281-Unnamed_1330
Caption: infection (Fig. 1a and Supplementary 1). Pathway Analysis of upregulated genes showed AGE-RAGE and p5**3**  Supplementary Information 3
Genes (8): ABCF2 CBR4 CDK12 CDK7 MKNK2 PKM RPL3 ZC2HC1A

Column: 41598_2023_30892_MOESM3_ESM.xlsx-GSE5281-Unnamed_1331
Caption: infection (Fig. 1a and Supplementary 1). Pathway Analysis of upregulated genes showed AGE-RAGE and p5**3**  Supplementary Information 3
Genes (8): CDK6 CLASP2 POLR1B RPL32 TRA2A UBL4A ZNF138 ZNF397

Column: 41598_2023_30892_MOESM3_ESM.xlsx-GSE5281-Unnamed_1332
Caption: infection (Fig. 1a and Supplementary 1). Pathway Analysis of upregulated genes showed AGE-RAGE and p5**3**  Supplementary Information 3
Genes (7): CDK5 LMLN MAML1 NAA60 PLEKHH3 PTCD2 SERPINI1

Column: 41598_2023_30892_MOESM3_ESM.xlsx-GSE5281-Unnamed_1333
Caption: infection (Fig. 1a and Supplementary 1). Pathway Analysis of upregulated genes showed AGE-RAGE and p5**3**  Supplementary Information 3
Genes (8): CPEB3 DCAF8 EIPR1 MPP3 TMEM209 USP20 XPC ZFP62

Column: 41598_2023_30892_MOESM3_ESM.xlsx-GSE5281-Unnamed_1334
Caption: infection (Fig. 1a and Supplementary 1). Pathway Analysis of upregulated genes showed AGE-RAGE and p5**3**  Supplementary Information 3
Genes (8): ARFGEF2 ARPC4-TTLL3 CLTC GNS PTGES3 TADA3 TPGS1 ZNF184

Column: 41598_2023_30892_MOESM3_ESM.xlsx-GSE5281-Unnamed_1335
Caption: infection (Fig. 1a and Supplementary 1). Pathway Analysis of upregulated genes showed AGE-RAGE and p5**3**  Supplementary Information 3
Genes (8): ADK ANAPC11 DCAF6 DENND3 RAB11A RNF181 SSRP1 ZFC3H1

Column: 41598_2023_30892_MOESM3_ESM.xlsx-GSE5281-Unnamed_1336
Caption: infection (Fig. 1a and Supplementary 1). Pathway Analysis of upregulated genes showed AGE-RAGE and p5**3**  Supplementary Information 3
Genes (6): CLTB HSPE1 LDHB LMF2 MAFK TPGS2

Column: 41598_2023_30892_MOESM3_ESM.xlsx-GSE5281-Unnamed_1337
Caption: infection (Fig. 1a and Supplementary 1). Pathway Analysis of upregulated genes showed AGE-RAGE and p5**3**  Supplementary Information 3
Genes (8): ARPC5L CAPZA1 CEP70 GPR176 NAP1L5 POLR2B SERINC5 SRP54

Column: 41598_2023_30892_MOESM3_ESM.xlsx-GSE5281-Unnamed_1338
Caption: infection (Fig. 1a and Supplementary 1). Pathway Analysis of upregulated genes showed AGE-RAGE and p5**3**  Supplementary Information 3
Genes (8): CAPZA2 HMOX2 HNRNPU ING1 PIKFYVE POLR2E RNF114 ZNF530

Column: 41598_2023_30892_MOESM3_ESM.xlsx-GSE5281-Unnamed_1339
Caption: infection (Fig. 1a and Supplementary 1). Pathway Analysis of upregulated genes showed AGE-RAGE and p5**3**  Supplementary Information 3
Genes (8): APBA1 ING4 PHAX RAB28 SETD1B WRAP53 XPNPEP1 ZXDC

Column: 41598_2023_30892_MOESM3_ESM.xlsx-GSE5281-Unnamed_1340
Caption: infection (Fig. 1a and Supplementary 1). Pathway Analysis of upregulated genes showed AGE-RAGE and p5**3**  Supplementary Information 3
Genes (8): ASCC3 DSTYK GPATCH3 KBTBD7 PIP4K2B RNF10 SELENOI XPNPEP3

Column: 41598_2023_30892_MOESM3_ESM.xlsx-GSE5281-Unnamed_1341
Caption: infection (Fig. 1a and Supplementary 1). Pathway Analysis of upregulated genes showed AGE-RAGE and p5**3**  Supplementary Information 3
Genes (5): DUS4L EPRS1 NFATC3 POLR2I SFT2D3

Column: 41598_2023_30892_MOESM3_ESM.xlsx-GSE5281-Unnamed_1342
Caption: infection (Fig. 1a and Supplementary 1). Pathway Analysis of upregulated genes showed AGE-RAGE and p5**3**  Supplementary Information 3
Genes (8): ADSS2 CERT1 EARS2 IRF2BP1 PHB2 PTBP1 SSBP1 TMSB4X

Column: 41598_2023_30892_MOESM3_ESM.xlsx-GSE5281-Unnamed_1343
Caption: infection (Fig. 1a and Supplementary 1). Pathway Analysis of upregulated genes showed AGE-RAGE and p5**3**  Supplementary Information 3
Genes (8): ENSA GLS IER2 NR1D2 PDE7A POLR2L PPP6C TRAPPC12

Column: 41598_2023_30892_MOESM3_ESM.xlsx-GSE5281-Unnamed_1344
Caption: infection (Fig. 1a and Supplementary 1). Pathway Analysis of upregulated genes showed AGE-RAGE and p5**3**  Supplementary Information 3
Genes (8): ABCE1 ANXA6 CCDC57 CDK5RAP1 MED1 NR1D1 SART1 TMEM38A

Column: 41598_2023_30892_MOESM3_ESM.xlsx-GSE5281-Unnamed_1345
Caption: infection (Fig. 1a and Supplementary 1). Pathway Analysis of upregulated genes showed AGE-RAGE and p5**3**  Supplementary Information 3
Genes (8): CNOT12 DDX17 HADH IDH3G METTL13 PHC3 UNC13A ZPR1

Column: 41598_2023_30892_MOESM3_ESM.xlsx-GSE5281-Unnamed_1346
Caption: infection (Fig. 1a and Supplementary 1). Pathway Analysis of upregulated genes showed AGE-RAGE and p5**3**  Supplementary Information 3
Genes (6): MAP1S NANOS1 NFATC4 OPA1 RIOK2 WSB1

Column: 41598_2023_30892_MOESM3_ESM.xlsx-GSE5281-Unnamed_1347
Caption: infection (Fig. 1a and Supplementary 1). Pathway Analysis of upregulated genes showed AGE-RAGE and p5**3**  Supplementary Information 3
Genes (7): AP3S1 CEP152 EHD1 GTPBP8 RPL22 TUG1 ZNF528

Column: 41598_2023_30892_MOESM3_ESM.xlsx-GSE5281-Unnamed_1348
Caption: infection (Fig. 1a and Supplementary 1). Pathway Analysis of upregulated genes showed AGE-RAGE and p5**3**  Supplementary Information 3
Genes (7): ANKHD1-EIF4EBP3 FBXL18 GTPBP1 HNRNPM LZTFL1 METTL18 TIGD1

Column: 41598_2023_30892_MOESM3_ESM.xlsx-GSE5281-Unnamed_1349
Caption: infection (Fig. 1a and Supplementary 1). Pathway Analysis of upregulated genes showed AGE-RAGE and p5**3**  Supplementary Information 3
Genes (7): FBXL14 GTPBP4 IFT80 PACRGL PDCD6IP SQLE ZC3H10

Column: 41598_2023_30892_MOESM3_ESM.xlsx-GSE5281-Unnamed_1350
Caption: infection (Fig. 1a and Supplementary 1). Pathway Analysis of upregulated genes showed AGE-RAGE and p5**3**  Supplementary Information 3
Genes (7): ATG12 ELAC2 FAM161B HNRNPK MED6 POLR3B TCF12

Column: 41598_2023_30892_MOESM3_ESM.xlsx-GSE5281-Unnamed_1351
Caption: infection (Fig. 1a and Supplementary 1). Pathway Analysis of upregulated genes showed AGE-RAGE and p5**3**  Supplementary Information 3
Genes (6): ADPRM DYNC1LI1 EFNA5 EHD4 ELAC1 PSAT1

Column: 41598_2023_30892_MOESM3_ESM.xlsx-GSE5281-Unnamed_1352
Caption: infection (Fig. 1a and Supplementary 1). Pathway Analysis of upregulated genes showed AGE-RAGE and p5**3**  Supplementary Information 3
Genes (7): DYNC1LI2 LSG1 POLR3G PPT1 RPRD1B TENT2 ZNF398

Column: 41598_2023_30892_MOESM3_ESM.xlsx-GSE5281-Unnamed_1353
Caption: infection (Fig. 1a and Supplementary 1). Pathway Analysis of upregulated genes showed AGE-RAGE and p5**3**  Supplementary Information 3
Genes (6): CLSPN HNRNPC PPIL3 SARNP ZFP91 ZNF397

Column: 41598_2023_30892_MOESM3_ESM.xlsx-GSE5281-Unnamed_1354
Caption: infection (Fig. 1a and Supplementary 1). Pathway Analysis of upregulated genes showed AGE-RAGE and p5**3**  Supplementary Information 3
Genes (7): ANAPC13 BPTF CCDC90B CEP85 CLPP DUSP28 POLR3K

Column: 41598_2023_30892_MOESM3_ESM.xlsx-GSE5281-Unnamed_1355
Caption: infection (Fig. 1a and Supplementary 1). Pathway Analysis of upregulated genes showed AGE-RAGE and p5**3**  Supplementary Information 3
Genes (7): CEP89 KLHDC2 LRPAP1 PANK2 RANGAP1 RPL24 SF3B5

Column: 41598_2023_30892_MOESM3_ESM.xlsx-GSE5281-Unnamed_1356
Caption: infection (Fig. 1a and Supplementary 1). Pathway Analysis of upregulated genes showed AGE-RAGE and p5**3**  Supplementary Information 3
Genes (7): ANAPC16 CBX5 CEP57 PANK3 TRAF7 YME1L1 ZNF593

Column: 41598_2023_30892_MOESM3_ESM.xlsx-GSE5281-Unnamed_1357
Caption: infection (Fig. 1a and Supplementary 1). Pathway Analysis of upregulated genes showed AGE-RAGE and p5**3**  Supplementary Information 3
Genes (7): CISD2 GMEB1 PHLPP1 PRR11 RHBDD2 WRAP73 XPC

Column: 41598_2023_30892_MOESM3_ESM.xlsx-GSE5281-Unnamed_1358
Caption: infection (Fig. 1a and Supplementary 1). Pathway Analysis of upregulated genes showed AGE-RAGE and p5**3**  Supplementary Information 3
Genes (7): ADH5 CTDP1 IDH2 PHF1 PNN TRAF6 UBA52

Column: 41598_2023_30892_MOESM3_ESM.xlsx-GSE5281-Unnamed_1359
Caption: infection (Fig. 1a and Supplementary 1). Pathway Analysis of upregulated genes showed AGE-RAGE and p5**3**  Supplementary Information 3
Genes (7): ASF1A CBX1 KAT5 LDHA PHF6 RPL10 SNRPA1

Column: 41598_2023_30892_MOESM3_ESM.xlsx-GSE5281-Unnamed_1360
Caption: infection (Fig. 1a and Supplementary 1). Pathway Analysis of upregulated genes showed AGE-RAGE and p5**3**  Supplementary Information 3
Genes (7): CAPRIN2 MCMBP PHF8 PPP2R1A RPN2 SF3B6 ZNF512

Column: 41598_2023_30892_MOESM3_ESM.xlsx-GSE5281-Unnamed_1361
Caption: infection (Fig. 1a and Supplementary 1). Pathway Analysis of upregulated genes showed AGE-RAGE and p5**3**  Supplementary Information 3
Genes (7): AIFM1 AVEN EIF4E2 NRBF2 RPL11 RPL36AL SRCAP

Column: 41598_2023_30892_MOESM3_ESM.xlsx-GSE5281-Unnamed_1362
Caption: infection (Fig. 1a and Supplementary 1). Pathway Analysis of upregulated genes showed AGE-RAGE and p5**3**  Supplementary Information 3
Genes (7): CEP76 FTH1 RPN1 SFT2D2 TCTN3 TIMM13 WNT2B

Column: 41598_2023_30892_MOESM3_ESM.xlsx-GSE5281-Unnamed_1363
Caption: infection (Fig. 1a and Supplementary 1). Pathway Analysis of upregulated genes showed AGE-RAGE and p5**3**  Supplementary Information 3
Genes (7): ATP5MC1 DENR ENDOD1 SETD1B SFT2D1 TM9SF4 ZNF280B

Column: 41598_2023_30892_MOESM3_ESM.xlsx-GSE5281-Unnamed_1364
Caption: infection (Fig. 1a and Supplementary 1). Pathway Analysis of upregulated genes showed AGE-RAGE and p5**3**  Supplementary Information 3
Genes (6): BCLAF1 CYP2R1 JARID2 METTL3 NOLC1 SELENOI

Column: 41598_2023_30892_MOESM3_ESM.xlsx-GSE5281-Unnamed_1365
Caption: infection (Fig. 1a and Supplementary 1). Pathway Analysis of upregulated genes showed AGE-RAGE and p5**3**  Supplementary Information 3
Genes (6): CEP68 GTF2A2 IRF2BP2 MACROH2A1 RNF139 TINF2

Column: 41598_2023_30892_MOESM3_ESM.xlsx-GSE5281-Unnamed_1366
Caption: infection (Fig. 1a and Supplementary 1). Pathway Analysis of upregulated genes showed AGE-RAGE and p5**3**  Supplementary Information 3
Genes (7): ELMOD2 H2AX PHC3 POR PRDX3 RPL14 SMARCD2

Column: 41598_2023_30892_MOESM3_ESM.xlsx-GSE5281-Unnamed_1367
Caption: infection (Fig. 1a and Supplementary 1). Pathway Analysis of upregulated genes showed AGE-RAGE and p5**3**  Supplementary Information 3
Genes (6): EHD1 H2AZ2 KATNAL1 RPE RPL15 SSR1

Column: 41598_2023_30892_MOESM3_ESM.xlsx-GSE5281-Unnamed_1368
Caption: infection (Fig. 1a and Supplementary 1). Pathway Analysis of upregulated genes showed AGE-RAGE and p5**3**  Supplementary Information 3
Genes (6): ENOX2 HNRNPM KIAA0319L TERF1 ZNF589 ZW10

Column: 41598_2023_30892_MOESM3_ESM.xlsx-GSE5281-Unnamed_1370
Caption: infection (Fig. 1a and Supplementary 1). Pathway Analysis of upregulated genes showed AGE-RAGE and p5**3**  Supplementary Information 3
Genes (7): COQ10B FZR1 HAGH HNRNPK RDX SF3B1 SIK3

Column: 41598_2023_30892_MOESM3_ESM.xlsx-GSE5281-Unnamed_1371
Caption: infection (Fig. 1a and Supplementary 1). Pathway Analysis of upregulated genes showed AGE-RAGE and p5**3**  Supplementary Information 3
Genes (7): COQ10A EHD4 HIRIP3 MTREX NSMF RPL19 UPF3B

Column: 41598_2023_30892_MOESM3_ESM.xlsx-GSE5281-Unnamed_1372
Caption: infection (Fig. 1a and Supplementary 1). Pathway Analysis of upregulated genes showed AGE-RAGE and p5**3**  Supplementary Information 3
Genes (7): HNRNPD LRATD2 MTHFR RBBP4 SF3A3 SUCLG1 TIMM9

Column: 41598_2023_30892_MOESM3_ESM.xlsx-GSE5281-Unnamed_1373
Caption: infection (Fig. 1a and Supplementary 1). Pathway Analysis of upregulated genes showed AGE-RAGE and p5**3**  Supplementary Information 3
Genes (7): APOLD1 PPT1 PRRC2C SF3A1 SIK2 SNRPB2 VAC14

Column: 41598_2023_30892_MOESM3_ESM.xlsx-GSE5281-Unnamed_1374
Caption: infection (Fig. 1a and Supplementary 1). Pathway Analysis of upregulated genes showed AGE-RAGE and p5**3**  Supplementary Information 3
Genes (7): ATP6V0D1 BRAF FARP2 HLF HNRNPC TIMMDC1 WASF1

Column: 41598_2023_30892_MOESM3_ESM.xlsx-GSE5281-Unnamed_1375
Caption: infection (Fig. 1a and Supplementary 1). Pathway Analysis of upregulated genes showed AGE-RAGE and p5**3**  Supplementary Information 3
Genes (6): BRF2 DCUN1D5 FARSA GPN1 TUBB4B ZNF500

Column: 41598_2023_30892_MOESM3_ESM.xlsx-GSE5281-Unnamed_1376
Caption: infection (Fig. 1a and Supplementary 1). Pathway Analysis of upregulated genes showed AGE-RAGE and p5**3**  Supplementary Information 3
Genes (7): CEP57 MYL12A NUCB1 PPP2R3C PRORP TCAIM UGGT2

Column: 41598_2023_30892_MOESM3_ESM.xlsx-GSE5281-Unnamed_1377
Caption: infection (Fig. 1a and Supplementary 1). Pathway Analysis of upregulated genes showed AGE-RAGE and p5**3**  Supplementary Information 3
Genes (6): CEP41 CHURC1-FNTB MYL12B PCED1A TRMT1 WASF2

Column: 41598_2023_30892_MOESM3_ESM.xlsx-GSE5281-Unnamed_1378
Caption: infection (Fig. 1a and Supplementary 1). Pathway Analysis of upregulated genes showed AGE-RAGE and p5**3**  Supplementary Information 3
Genes (7): ARPC1A CYLD GTF2H1 MAPK1 UGGT1 ZNF331 ZNHIT2

Column: 41598_2023_30892_MOESM3_ESM.xlsx-GSE5281-Unnamed_1379
Caption: infection (Fig. 1a and Supplementary 1). Pathway Analysis of upregulated genes showed AGE-RAGE and p5**3**  Supplementary Information 3
Genes (6): DCAF13 FHIP1B OXNAD1 TTC9C WASHC4 ZRANB3

Column: 41598_2023_30892_MOESM3_ESM.xlsx-GSE5281-Unnamed_1380
Caption: infection (Fig. 1a and Supplementary 1). Pathway Analysis of upregulated genes showed AGE-RAGE and p5**3**  Supplementary Information 3
Genes (6): CDC14A CSAD GTF2H3 MAPK6 PPP5C RNF25

Column: 41598_2023_30892_MOESM3_ESM.xlsx-GSE5281-Unnamed_1381
Caption: infection (Fig. 1a and Supplementary 1). Pathway Analysis of upregulated genes showed AGE-RAGE and p5**3**  Supplementary Information 3
Genes (6): CDK10 FAM216A FUBP1 GARIN5A KDM4C PTPN11

Column: 41598_2023_30892_MOESM3_ESM.xlsx-GSE5281-Unnamed_1382
Caption: infection (Fig. 1a and Supplementary 1). Pathway Analysis of upregulated genes showed AGE-RAGE and p5**3**  Supplementary Information 3
Genes (7): ADAT2 CDC14B COQ10B HBP1 LIMK2 RAD50 RNPS1

Column: 41598_2023_30892_MOESM3_ESM.xlsx-GSE5281-Unnamed_1383
Caption: infection (Fig. 1a and Supplementary 1). Pathway Analysis of upregulated genes showed AGE-RAGE and p5**3**  Supplementary Information 3
Genes (7): AGBL5 CD320 CPEB4 HADHA RUNDC1 TM7SF2 WEE1

Column: 41598_2023_30892_MOESM3_ESM.xlsx-GSE5281-Unnamed_1384
Caption: infection (Fig. 1a and Supplementary 1). Pathway Analysis of upregulated genes showed AGE-RAGE and p5**3**  Supplementary Information 3
Genes (6): CKLF NSA2 PLPBP SLC44A1 TRMT5 ZNF134

Column: 41598_2023_30892_MOESM3_ESM.xlsx-GSE5281-Unnamed_1385
Caption: infection (Fig. 1a and Supplementary 1). Pathway Analysis of upregulated genes showed AGE-RAGE and p5**3**  Supplementary Information 3
Genes (7): CLTC MPC1 PFKM RFWD3 SIKE1 TDRKH ZFAND2A

Column: 41598_2023_30892_MOESM3_ESM.xlsx-GSE5281-Unnamed_1386
Caption: infection (Fig. 1a and Supplementary 1). Pathway Analysis of upregulated genes showed AGE-RAGE and p5**3**  Supplementary Information 3
Genes (5): ADO LAMTOR2 MPC2 NCOR1 TP53RK

Column: 41598_2023_30892_MOESM3_ESM.xlsx-GSE5281-Unnamed_1387
Caption: infection (Fig. 1a and Supplementary 1). Pathway Analysis of upregulated genes showed AGE-RAGE and p5**3**  Supplementary Information 3
Genes (6): GDE1 HEATR5A ING4 NKAP UXS1 ZNF326

Column: 41598_2023_30892_MOESM3_ESM.xlsx-GSE5281-Unnamed_1388
Caption: infection (Fig. 1a and Supplementary 1). Pathway Analysis of upregulated genes showed AGE-RAGE and p5**3**  Supplementary Information 3
Genes (7): AEBP2 CLCC1 ING5 LIMD1 NADSYN1 TMEM97 YEATS4

Column: 41598_2023_30892_MOESM3_ESM.xlsx-GSE5281-Unnamed_1389
Caption: infection (Fig. 1a and Supplementary 1). Pathway Analysis of upregulated genes showed AGE-RAGE and p5**3**  Supplementary Information 3
Genes (5): CEP63 DSTYK PSMD9 PWP1 SPPL3

Column: 41598_2023_30892_MOESM3_ESM.xlsx-GSE5281-Unnamed_1390
Caption: infection (Fig. 1a and Supplementary 1). Pathway Analysis of upregulated genes showed AGE-RAGE and p5**3**  Supplementary Information 3
Genes (6): BZW1 CHMP1B GOLGA3 HMGN2 NBAS RETREG2

Column: 41598_2023_30892_MOESM3_ESM.xlsx-GSE5281-Unnamed_1391
Caption: infection (Fig. 1a and Supplementary 1). Pathway Analysis of upregulated genes showed AGE-RAGE and p5**3**  Supplementary Information 3
Genes (7): APOLD1 ENSA GABPA GOLGA5 PSMD7 SLC39A3 SMARCAD1

Column: 41598_2023_30892_MOESM3_ESM.xlsx-GSE5281-Unnamed_1392
Caption: infection (Fig. 1a and Supplementary 1). Pathway Analysis of upregulated genes showed AGE-RAGE and p5**3**  Supplementary Information 3
Genes (7): AP3S1 CHP1 PSENEN PSMD5 TLE4 ZFPL1 ZNF346

Column: 41598_2023_30892_MOESM3_ESM.xlsx-GSE5281-Unnamed_1393
Caption: infection (Fig. 1a and Supplementary 1). Pathway Analysis of upregulated genes showed AGE-RAGE and p5**3**  Supplementary Information 3
Genes (7): ABT1 HNRNPH3 LTO1 NBN RARS2 XYLB ZC3H10

Column: 41598_2023_30892_MOESM3_ESM.xlsx-GSE5281-Unnamed_1394
Caption: infection (Fig. 1a and Supplementary 1). Pathway Analysis of upregulated genes showed AGE-RAGE and p5**3**  Supplementary Information 3
Genes (7): AMN1 AQR FARP2 MEF2A NSD3 RAB2B SSR4

Column: 41598_2023_30892_MOESM3_ESM.xlsx-GSE5281-Unnamed_1395
Caption: infection (Fig. 1a and Supplementary 1). Pathway Analysis of upregulated genes showed AGE-RAGE and p5**3**  Supplementary Information 3
Genes (7): MIOS POLR1F SP110 TLE3 WDHD1 YTHDF2 ZNF561

Column: 41598_2023_30892_MOESM3_ESM.xlsx-GSE5281-Unnamed_1396
Caption: infection (Fig. 1a and Supplementary 1). Pathway Analysis of upregulated genes showed AGE-RAGE and p5**3**  Supplementary Information 3
Genes (7): CSNK1A1 MAGI3 METTL5 PNISR RECQL SETMAR TCF12

Column: 41598_2023_30892_MOESM3_ESM.xlsx-GSE5281-Unnamed_1397
Caption: infection (Fig. 1a and Supplementary 1). Pathway Analysis of upregulated genes showed AGE-RAGE and p5**3**  Supplementary Information 3
Genes (7): ANKRD49 DICER1 GPBP1L1 GSS MRPS18C TET2 VRK1

Column: 41598_2023_30892_MOESM3_ESM.xlsx-GSE5281-Unnamed_1398
Caption: infection (Fig. 1a and Supplementary 1). Pathway Analysis of upregulated genes showed AGE-RAGE and p5**3**  Supplementary Information 3
Genes (6): METTL8 PDE12 SEMA6A TMEM80 TUBB4B VRK3

Column: 41598_2023_30892_MOESM3_ESM.xlsx-GSE5281-Unnamed_1399
Caption: infection (Fig. 1a and Supplementary 1). Pathway Analysis of upregulated genes showed AGE-RAGE and p5**3**  Supplementary Information 3
Genes (7): AFG1L AFTPH EID1 KANSL1L RPS7 THNSL1 TMEM39A

Column: 41598_2023_30892_MOESM3_ESM.xlsx-GSE5281-Unnamed_1400
Caption: infection (Fig. 1a and Supplementary 1). Pathway Analysis of upregulated genes showed AGE-RAGE and p5**3**  Supplementary Information 3
Genes (7): ANKRD13C GUF1 LSG1 METTL9 PGD RPS6 RUFY2

Column: 41598_2023_30892_MOESM3_ESM.xlsx-GSE5281-Unnamed_1401
Caption: infection (Fig. 1a and Supplementary 1). Pathway Analysis of upregulated genes showed AGE-RAGE and p5**3**  Supplementary Information 3
Genes (5): CBR4 ILF2 RFX5 SYAP1 WDPCP

Column: 41598_2023_30892_MOESM3_ESM.xlsx-GSE5281-Unnamed_1402
Caption: infection (Fig. 1a and Supplementary 1). Pathway Analysis of upregulated genes showed AGE-RAGE and p5**3**  Supplementary Information 3
Genes (7): AURKAIP1 CCDC90B CTDNEP1 LETMD1 NRBP1 RPL10A SLC31A2

Column: 41598_2023_30892_MOESM3_ESM.xlsx-GSE5281-Unnamed_1403
Caption: infection (Fig. 1a and Supplementary 1). Pathway Analysis of upregulated genes showed AGE-RAGE and p5**3**  Supplementary Information 3
Genes (6): CBLL1 FAM216A ILF3 PTGES3 SF3B3 ZNF274

Column: 41598_2023_30892_MOESM3_ESM.xlsx-GSE5281-Unnamed_1404
Caption: infection (Fig. 1a and Supplementary 1). Pathway Analysis of upregulated genes showed AGE-RAGE and p5**3**  Supplementary Information 3
Genes (6): KAT6B PLPBP RAB11A RPL11 STIM2 TBCEL

Column: 41598_2023_30892_MOESM3_ESM.xlsx-GSE5281-Unnamed_1405
Caption: infection (Fig. 1a and Supplementary 1). Pathway Analysis of upregulated genes showed AGE-RAGE and p5**3**  Supplementary Information 3
Genes (6): DMWD MRPL18 NUCLEOLIN RAB11B SLC39A9 TM9SF4

Column: 41598_2023_30892_MOESM3_ESM.xlsx-GSE5281-Unnamed_1406
Caption: infection (Fig. 1a and Supplementary 1). Pathway Analysis of upregulated genes showed AGE-RAGE and p5**3**  Supplementary Information 3
Genes (7): EIF5A2 ERP29 KBTBD3 MPC2 NCAPG PGP TMEM168

Column: 41598_2023_30892_MOESM3_ESM.xlsx-GSE5281-Unnamed_1407
Caption: infection (Fig. 1a and Supplementary 1). Pathway Analysis of upregulated genes showed AGE-RAGE and p5**3**  Supplementary Information 3
Genes (6): BCLAF1 KBTBD6 MRPL17 PHPT1 STAMBP TWF1

Column: 41598_2023_30892_MOESM3_ESM.xlsx-GSE5281-Unnamed_1408
Caption: infection (Fig. 1a and Supplementary 1). Pathway Analysis of upregulated genes showed AGE-RAGE and p5**3**  Supplementary Information 3
Genes (7): AGAP1 KBTBD7 MAD1L1 NLK PAPOLA SNRPF SRP72

Column: 41598_2023_30892_MOESM3_ESM.xlsx-GSE5281-Unnamed_1409
Caption: infection (Fig. 1a and Supplementary 1). Pathway Analysis of upregulated genes showed AGE-RAGE and p5**3**  Supplementary Information 3
Genes (7): ANKRD17 COPS7A KDM1A RNF139 SMIM7 TCTA ZNF326

Column: 41598_2023_30892_MOESM3_ESM.xlsx-GSE5281-Unnamed_1410
Caption: infection (Fig. 1a and Supplementary 1). Pathway Analysis of upregulated genes showed AGE-RAGE and p5**3**  Supplementary Information 3
Genes (6): ANKRD13A CWC25 GET3 INPP5B MRPL15 SNRNP25

Column: 41598_2023_30892_MOESM3_ESM.xlsx-GSE5281-Unnamed_1411
Caption: infection (Fig. 1a and Supplementary 1). Pathway Analysis of upregulated genes showed AGE-RAGE and p5**3**  Supplementary Information 3
Genes (7): CUL7 CWC27 DGUOK LMAN2 MRPL12 RARS2 SNRPC

Column: 41598_2023_30892_MOESM3_ESM.xlsx-GSE5281-Unnamed_1412
Caption: infection (Fig. 1a and Supplementary 1). Pathway Analysis of upregulated genes showed AGE-RAGE and p5**3**  Supplementary Information 3
Genes (7): CHN1 CUL5 DPH3 HSD11B2 RAB2A SNRPA TATDN1

Column: 41598_2023_30892_MOESM3_ESM.xlsx-GSE5281-Unnamed_1413
Caption: infection (Fig. 1a and Supplementary 1). Pathway Analysis of upregulated genes showed AGE-RAGE and p5**3**  Supplementary Information 3
Genes (7): CSNK1G1 FAM162A GRPEL1 ITPR1 RPL14 TLE3 VPS8

Column: 41598_2023_30892_MOESM3_ESM.xlsx-GSE5281-Unnamed_1414
Caption: infection (Fig. 1a and Supplementary 1). Pathway Analysis of upregulated genes showed AGE-RAGE and p5**3**  Supplementary Information 3
Genes (7): CCDC25 FIGNL1 HCFC1R1 KNOP1 RPL15 SUPT16H TARS1

Column: 41598_2023_30892_MOESM3_ESM.xlsx-GSE5281-Unnamed_1415
Caption: infection (Fig. 1a and Supplementary 1). Pathway Analysis of upregulated genes showed AGE-RAGE and p5**3**  Supplementary Information 3
Genes (7): BRD8 CADM4 KLC1 KTI12 PHB1 THNSL1 TRAPPC12

Column: 41598_2023_30892_MOESM3_ESM.xlsx-GSE5281-Unnamed_1416
Caption: infection (Fig. 1a and Supplementary 1). Pathway Analysis of upregulated genes showed AGE-RAGE and p5**3**  Supplementary Information 3
Genes (7): ABCA3 HMBOX1 PARP14 PGD RPL18 TMEM38A ZNF304

Column: 41598_2023_30892_MOESM3_ESM.xlsx-GSE5281-Unnamed_1417
Caption: infection (Fig. 1a and Supplementary 1). Pathway Analysis of upregulated genes showed AGE-RAGE and p5**3**  Supplementary Information 3
Genes (6): GPR155 MRPL27 NACC1 NRBP1 RAB6A TUFM

Column: 41598_2023_30892_MOESM3_ESM.xlsx-GSE5281-Unnamed_1418
Caption: infection (Fig. 1a and Supplementary 1). Pathway Analysis of upregulated genes showed AGE-RAGE and p5**3**  Supplementary Information 3
Genes (7): ASNS GOLGB1 ILF3 MRPL24 PRPF4 SF3B1 SRGAP1

Column: 41598_2023_30892_MOESM3_ESM.xlsx-GSE5281-Unnamed_1419
Caption: infection (Fig. 1a and Supplementary 1). Pathway Analysis of upregulated genes showed AGE-RAGE and p5**3**  Supplementary Information 3
Genes (7): CREBRF KAT6B LSM3 MRPL21 PRPF6 TRAPPC3 ZNF586

Column: 41598_2023_30892_MOESM3_ESM.xlsx-GSE5281-Unnamed_1420
Caption: infection (Fig. 1a and Supplementary 1). Pathway Analysis of upregulated genes showed AGE-RAGE and p5**3**  Supplementary Information 3
Genes (7): FAM161A GON4L H4C8 KAT6A MRPL30 SF3A3 TRAPPC1

Column: 41598_2023_30892_MOESM3_ESM.xlsx-GSE5281-Unnamed_1421
Caption: infection (Fig. 1a and Supplementary 1). Pathway Analysis of upregulated genes showed AGE-RAGE and p5**3**  Supplementary Information 3
Genes (6): ABTB1 CHMP4B CNOT1 EIF2B2 SF3A1 TRMT13

Column: 41598_2023_30892_MOESM3_ESM.xlsx-GSE5281-Unnamed_1422
Caption: infection (Fig. 1a and Supplementary 1). Pathway Analysis of upregulated genes showed AGE-RAGE and p5**3**  Supplementary Information 3
Genes (7): CARD8 CCDC14 IDI1 MAFF TDP2 TRMT11 ZNF317

Column: 41598_2023_30892_MOESM3_ESM.xlsx-GSE5281-Unnamed_1423
Caption: infection (Fig. 1a and Supplementary 1). Pathway Analysis of upregulated genes showed AGE-RAGE and p5**3**  Supplementary Information 3
Genes (7): AVL9 CUTC M6PR RPRD1B SNRNP27 TADA3 TRMT1

Column: 41598_2023_30892_MOESM3_ESM.xlsx-GSE5281-Unnamed_1424
Caption: infection (Fig. 1a and Supplementary 1). Pathway Analysis of upregulated genes showed AGE-RAGE and p5**3**  Supplementary Information 3
Genes (7): ATR CNOT8 EZH1 FAM217B GTF2H1 RPRD1A TSSK6

Column: 41598_2023_30892_MOESM3_ESM.xlsx-GSE5281-Unnamed_1425
Caption: infection (Fig. 1a and Supplementary 1). Pathway Analysis of upregulated genes showed AGE-RAGE and p5**3**  Supplementary Information 3
Genes (7): AAGAB BPTF GPR19 INVS RAD9B REEP4 SRP68

Column: 41598_2023_30892_MOESM3_ESM.xlsx-GSE5281-Unnamed_1426
Caption: infection (Fig. 1a and Supplementary 1). Pathway Analysis of upregulated genes showed AGE-RAGE and p5**3**  Supplementary Information 3
Genes (7): DAZAP2 EIF4G2 GTF2H3 KLHDC2 PHIP PIGP REEP6
